Paper: PMC13630072
Gene lists read by software from the paper's tables and supplementary files (Rummagene). Names were converted to human gene symbols, whatever the organism studied; row order is not kept.

Column: rmdopen-12-3-s001.pdf-6-Unnamed_3
Genes (5): CD38, CD4, CXCR3, CD8A, CCR6

Column: rmdopen-12-3-s001.pdf-6-Unnamed_4
Genes (7): CD4, CXCR5, ICOS, CXCR3, CCR6, CD69, CD28
